Paper: PMC9474578
Gene lists read by software from the paper's tables and supplementary files (Rummagene). Names were converted to human gene symbols, whatever the organism studied; row order is not kept.

Column: 12020_2022_Article_3144.nxml--Gene
Caption: A total of **2**  List of variants identified pathogenic/likely pathogenicKLF11PAX4BLKABCC8GCKHNF1A
Genes (6): ABCC8 BLK GCK HNF1A KLF11 PAX4
